Paper: PMC4580625 (part 1 of 22)
Source: Rummagene, which extracts columns of genes from supplementary tables. Genes are given as human symbols even where the study used another organism, and not in the table's order.

Column: pone.0138726.s006.xlsx-Immune_molecular_modules-BCLAF1_mod
Caption: transcript modules whose expression was most associated with selected marker genes (immune molecular modules, **S1**)  Genes in immune molecular modules.Sheet 1, shown are the top 100 genes best correlated in expression levels with marker genes across row 1 (Experimental Procedures). Sheet 2, random sets of 100 genes.(XLSX)  Click here for additional data file
Genes (97): REXO1 PPP2R5E SON HSPA13 RNF139 RASA1 ALG11 ING3 RSRC2 WBP11 MED21 EME2 DIABLO CTDSPL2 ZNF26 TAF2 ZNF628 COG3 NBEAL1 SLC25A36 EIF5 RAD54L2 MAPK1IP1L KAT7 CLK1 SRRM1 RBM4 LATS1 ANKLE2 TWF1 SCAF8 NR4A2 PHC3 OTUD4 C2orf69 EDRF1 TRA2B NEMF SUCO SREK1 AKAP8 DHX15 TOGARAM1 BCLAF1 FUS UBQLN1 POLR1F RBM14-RBM4 ATXN1L SFPQ ZNF317 BTAF1 ZCCHC8 YPEL5 RAB11FIP2 THUMPD1 ZNF655 ZFP91 ZNF800 RBM39 OTULIN CCDC59 RBSN CDK12 GPATCH2L NR1D2 TTBK2 JOSD1 ZBTB11 ZNF460 TRAF6 TTLL5 MINDY3 PYROXD1 CCNL1 USP16 RAVER2 SRSF5 DDX5 PIGA ZC3H15 SOCS7 IKZF5 BLTP3A FASTKD5 MCM9 ZNF326 ZBTB21 KRR1 RNASEH1 AQR ADNP2 PRPF38B SMC5 SOCS4 PER1 EPM2AIP1

Column: pone.0138726.s006.xlsx-Immune_molecular_modules-BTAF1_mod
Genes (96): ZMYM6 HECTD1 CYB5R5 SOCS4 INO80 GUF1 TSC1 CCAR1 L3MBTL1 CEP104 SHPRH RUSF1 WDPCP NOL8 POLR3D SPICE1 ZMAT1 PAN2 USP37 FNBP4 NAA25 EPM2AIP1 YLPM1 THOC2 MT-ND4L SMC5 ZNF621 ZKSCAN2 TCERG1 SFPQ PRDM15 BTAF1 ZNF736 RFX7 ANKRD26 PIGL RABGGTB RASA1 ZNF26 PANK3 INTS6L ARFGEF2 RAD54L2 ALG10B ZNF451 GMPPB FBXO41 RBM19 U2SURP HPS4 OTUD4 ZNF326 DDX47 BDP1 MRNIP DOP1A KDM4C COX20 MEGF8 PNN ZBTB41 MTOR TRPM7 MTA1 DMTF1 SREK1 SRSF6 PHC3 PRP4K LRIG2 CILK1 MTMR9 UFL1 LRCH1 RNASEH1 DHX15 PHF7 SCAF4 HDAC6 UHRF2 ZNF37A ZNF280D ZKSCAN8 ZNF121 RBM41 YTHDC2 TAF1C USP16 CCDC14 ZC3H14 NRIP2 LENG8 SLC25A36 AMER1 SRSF10 MT-ND5

Column: pone.0138726.s006.xlsx-Immune_molecular_modules-CBFB_mod
Genes (100): BCKDHB NUDCD2 ETS1 ARL2BP MEAF6 AK3 ATPAF1 PDS5A ACP1 ZMAT3 PEX19 SUCLG2 HAUS2 PFKP PDCL3 BBS9 URI1 TOMM5 UBE2Q2 GNPNAT1 LMAN1 ENOPH1 BMI1 PDCD7 WWP1 TSEN15 MZT1 HNRNPR C15orf61 HTATSF1 LARP1B ZFP1 MRPL42 TRIM59 DLAT ATG5 ITGB1 NUDT21 SKA2 METAP1 COX11 PCNP XTBD1 EID1 CMPK1 CFAP97 TMED10 ATMIN FBXL17 EEF1AKMT2 CBFB PIGK RBBP9 DCTD PURA SET COX10 ANP32E BUB3 GTF2H3 NDUFA5 BTBD6 MDFIC CCNG1 CCDC91 SPIN1 TSN TMEM209 ATE1 TRIAP1 POLR2M HAUS6 RECK DIMT1 THAP12 POLR2D CCDC25 GMPS DYNLT3 CYP20A1 ESYT2 ZMYND11 CARNMT1 VAMP4 CLSTN1 DDX50 SEPHS1 SDHA STYX UBA2 SMYD2 GPD1L FAF1 TTC19 ERLEC1 PDCD2 PSMD14 XPOT CA5B CRBN

Column: pone.0138726.s006.xlsx-Immune_molecular_modules-CBX1_mod
Genes (99): LAMP2 ZBTB34 NCOA4 PIGX PTAFR MEGF9 STX3 XKR8 CTBS OSBPL11 RALBP1 C5AR2 RAF1 MME MCU DENND3 TBL1X MYO1F SH3KBP1 HECW2 SNAP23 IL13RA1 HDAC5 SEC14L1 LPGAT1 CTDSP2 ACOX1 HAL APAF1 ABHD4 ZNF143 KIAA0232 NPEPPS ATP6V1A CPPED1 IKBIP TMEM71 NBR1 RPGRIP1 ATG16L2 CDK19 DCP2 REPS2 GDE1 RRAGD EEPD1 PAIP2 LRRC4 MAP2K4 OAZ2 MINDY1 STAT6 ADGRE3 INKA2 ANP32A SLC19A1 WWP2 PIP4P2 ZNF516 RASSF3 MSL1 TM6SF1 PPP4R1 MARK2 PAK2 DAPK2 C3orf62 USP4 SLC6A6 GPSM2 ZFAND3 HSDL2 QPCT CAMK2G SNX27 VMP1 RASSF2 CBX1 MAPK3 CHST15 CYP4F3 AGO4 GIT2 CCDC125 ZNF746 ARAP3 PBX2 MPPE1 FCHO2 SPAST DYNC1LI1 FOXO4 TMEM43 NPL NUMB PANX2 TMEM154 EPS15L1 ABHD5

Column: pone.0138726.s006.xlsx-Immune_molecular_modules-CBX3_mod
Genes (100): SRP14 HAT1 SUMO1 HNRNPF MYL12B RAC1 NDUFB3 CTSC CNOT8 XRN2 PSMD12 ZBED11 TWF2 PCMT1 MRFAP1 NDUFA1 NDUFB1 RTN4 UBE2L3 COTL1 TMEM70 SPTLC1 YWHAB CFL1 ATP5F1E RRAGA UBA3 NDUFA2 RHOA ATP6V0E1 MYL12A NEDD8 LTAP1 AP3S1 PPP1CB DECR1 NDUFS2 ACTB PGAM1 CLEC4A ACTR10 CALM2 SDHC PGK1 ARPC1B PSMD4 TSNAX UBL5 TXNDC9 FKBP1A TMEM59 CBX3 ARL6IP5 TRAPPC3 RAB32 DRAM1 TXNL1 COMMD8 UGP2 GOLPH3 VTA1 ARL3 CNBP SDHD TTC1 ATP6V1E1 THOC7 HIGD1A TXNDC17 XRCC4 BCAP31 XRCC5 GPN3 VBP1 DAD1 ATP6V1H CNIH4 PDCD10 PPP6C MSRA RAB10 GHITM JTB ALDOA GDI2 CAPZB KYAT3 C1GALT1C1 SAP18 COX5B AIF1 CDC26 CDC42 FAM89B TMSB4X ARPC5 MYCBP ACTG1 SDHAF2 TMBIM1

Column: pone.0138726.s006.xlsx-Immune_molecular_modules-CBX5_mod
Genes (96): ZNF275 WDR6 WDR59 NUP205 FBXO21 HPS4 KLC2 LDAH CBX5 DNAJC16 PLXNA3 KPNA5 ELK4 ZNF510 LZTS2 SHISAL2A ZNF253 NOL8 METAP1D SFXN2 NEMP1 LARS1 NAT10 PDCD11 ZNF268 ZNF33B ZNF202 ARL10 EIF2B5 MYBBP1A RRP15 KICS2 UTP20 ZNF302 ELP2 OXCT1 ZNF91 ZMYM3 ZNF544 UBAP1L TEX10 IARS1 SMYD5 RBM19 ZNF37A PHF10 DZIP3 ZNF783 SFMBT1 LYRM7 ARHGAP5 CFAP44 GCN1 INTS2 ZNF525 CAD ANAPC1 MTR PTCD3 NUP160 DCAF1 NUP188 URB1 TTC27 PFAS SRSF8 HEATR1 ZNF382 MTO1 SPTBN1 TRMT13 CARMIL2 ICE2 MRPS25 MRTFB TYSND1 ALKBH8 WDR27 XPO4 RUSF1 AKAP1 ZNF248 LIG1 ZFP62 MTAP MAP3K4 ZFP14 NVL SMARCAD1 RPAP1 PGM3 TTC3 FAM120C THADA DENND11 ETAA1

Column: pone.0138726.s006.xlsx-Immune_molecular_modules-CCNT2_mod
Genes (97): ERO1B NR2C2 KLHL24 ZNF611 PRRC2C TOPBP1 RELCH MBTD1 ZBTB37 CDK12 CHTOP MLLT11 TRAF6 CCNT2 GIGYF1 DDX17 CDK13 DNAJB14 ANKHD1 ZNF417 MCM9 LEMD3 UBXN7 PTAR1 BBS4 RNF19A ANKRA2 C2CD3 ZNF587 RSF1 SON RNF6 STRIP1 SMC4 TAF1 DMTF1 AFF4 INO80D RAB3GAP2 UBR5 SETD5 ANKRD17 TSC1 RBM25 ZNF808 SEC24B CEP192 ATOSA SECISBP2 LCOR STAG1 ATF7IP PPP4R3A ATG2B PPP6R3 TUG1 ZNF655 FAM76B SENP7 MYSM1 BRPF3 PHIP ZNF791 FOXJ3 NEMF ANKRD49 MON2 STIM2 SMG1 USP34 ZNF8 POM121C FRS2 CHD2 MED23 ZNF699 DDX6 SASS6 ATRX SNRNP48 PNISR LTN1 GON4L SMURF2 PRPF38B ZNF160 BPTF EPC2 RNPC3 ZNF81 BRD10 SCAF8 CCDC82 TNKS ASH1L RAB11FIP2 RALGAPB

Column: pone.0138726.s006.xlsx-Immune_molecular_modules-CHD3_mod
Genes (97): CDC25B TNRC6C KIF2A BICDL1 AMIGO1 CDC50B ITK BCL11B LTBP3 LRATD2 APBB1 PCNX2 GPRASP1 RIC8B PLEKHG4 RASGRP1 INPP4B WWP1 GCNT4 SPOCK2 RASA3 MAP3K12 ATP8B2 LINS1 CCDC57 TMC8 MFGE8 ENO2 SATB1 NIPAL3 EVL CHD3 SFI1 CAMK4 BCL9L TRAF1 NRBP2 NMT2 OXNAD1 AAK1 TRABD2A MGAT4A ZNF512B CCDC85C ABI2 LAT NDRG2 RCAN3 TESPA1 CCSER2 KLHL3 RORA DNAJA4 ITGA6 CD6 LRIG1 KLF12 TC2N GALT PRKCQ SLC7A6 CDC14A ZNF862 MID2 LMTK3 GALNT12 ZBTB25 IL11RA CCDC136 ENOSF1 THEM4 MLLT3 ZCCHC14 CACNA1H PLCG1 ETS1 JMJD7-PLA2G4B SYNGAP1 PRKCA DGKE ARMCX4 PLXDC1 TCF7 OBSCN SNPH RTL10 MLLT6 CCDC66 NAP1L3 AMMECR1 RASGRF2 DOCK9 TNFRSF25 TLE2 CD28 DYRK2 RAB15

Column: pone.0138726.s006.xlsx-Immune_molecular_modules-COPS2_mod
Genes (99): HBS1L RBMX ZPR1 SBDS PDSS2 PAIP1 PIGA TAF9 TIMM10B CCDC43 EIF3M GOLT1B ZNF25 TMEM242 CSNK2A2 POLR1F HDIP1 GFM1 HUS1 PRXL2C NMD3 MRPS22 MBTPS1 UBE3A UBE3C ACBD6 XPOT MATR3 MAPKAPK5 R3HDM1 NUS1 MAP4K3 COPS2 NUDT4 DHX9 COX19 PABPC4 SLC30A9 SLC10A7 DDX19B PCNP TCP1 ATMIN PNO1 TRAM1 UPRT SRSF3 CUL5 PALS1 NR1D2 PYROXD1 WDR43 AIMP1 NONO ZC3H15 SLC11A2 TOMM20 DDX18 HAUS2 PABPC1 CAMSAP1 HSPA9 RSL24D1 EIF1AX POLE3 HNRNPDL POLR2D NUDT15 FXR1 RBM15B PMPCB PER1 RBM3 WBP11 CWC27 REPS1 CYP20A1 EIF2A LYRM2 SUCLG2 PARP6 DHX35 UBQLN1 DGCR6 SEC63 THUMPD3 PDHX SRP72 NUFIP1 MLLT10 DAZAP1 LARP1B UFM1 ADNP2 WASL MAPK1IP1L C11orf58 AKAP8 LANCL2

Column: pone.0138726.s006.xlsx-Immune_molecular_modules-E2F1_mod
Genes (99): SBK1 TCF19 STK39 CAPN15 CENPO CHPF KIFC1 UHRF1 MLC1 RFC3 NABP2 CCDC28B CENPU MCM3 SPINDOC LRP8 UAP1 FOXM1 PKMYT1 ADA STMN1 CDT1 RAB27B TPX2 LSS MCM2 GMNN HOXB4 ITGB7 FANCC RRM2 FANCI BYSL INTS7 CHAF1B PRF1 RACGAP1 PIF1 C19orf12 MKI67 FANCG ELOVL6 CHEK1 NUSAP1 VANGL1 PTTG1 DONSON H2AX FEN1 TMEM41A ZWILCH DHCR24 WDR76 RECQL4 MVD YARS1 ACOT7 FASLG E2F1 SSX2IP CTPS1 CLSPN UNG PCNA KIF11 EBP MCM6 TOP2A BIVM AGK CRELD2 CD38 KLRD1 RAB29 CCNF KLHDC4 MCM4 ERMP1 APOBEC3H FBXO5 ZWINT CDCA7 KIFAP3 TYMS SMC2 CHST12 PLK4 PTPN7 SH2D2A GZMA MTA2 EZH2 RMDN3 CENPF HIRIP3 CDCA5 DCLRE1A WDR62 ARPC5L

Column: pone.0138726.s006.xlsx-Immune_molecular_modules-EED_mod
Genes (98): EIF2B5 SACK1G LANCL1 ZNF569 ELP2 BCS1L CASD1 NSMCE4A YARS2 MRPL32 KLC2 TRUB1 RDH14 STAMBPL1 ZNHIT6 METTL17 ARL14EP FBXO21 ZNF202 AASDH ZNF345 UBIAD1 GPX7 TTC27 RCN2 THOC1 LDAH CFAP97 RLIG1 ELK4 DCUN1D4 PTCD3 ZMYND19 SMARCAD1 DDX10 INPP5E RPUSD4 ALDH18A1 ZNF544 TRMT13 HMGN1 PRPS1 NIPA1 TRIM59 MAGOHB RFC4 GNPDA2 ERMARD SMYD2 CAND1 XKR6 IARS1 CSTF3 MRPL1 DPH2 HADH TEX10 FBXW4 BMI1 CDKAL1 FUT8 LUC7L SRSF8 MTO1 GCFC2 TYSND1 TLE5 NEIL2 RSAD1 FBXO4 SLC25A38 C10orf88 EED RAD17 AARSD1 OXCT1 METTL15 PUM3 NCBP2 ZNF420 HNRNPA1L2 ZNF566 THOP1 POLR2M ICE2 MAP4K1 TAMM41 NVL PHF6 PPP3CC RBL1 TMEM267 SLC9B2 NIT2 KPNA5 ACYP1 NUCKS1 EXOSC8

Column: pone.0138726.s006.xlsx-Immune_molecular_modules-ELF4_mod
Genes (100): SEC24D SASH3 SYNJ1 RIT1 MIDN CACUL1 KIF13A GNB1 MLKL PLEK ZNF710 CPEB2 SCYL2 ARHGAP27 ITPRID2 TOR1A ZDHHC5 ABR LCP1 RHOT1 EHBP1L1 PICALM RAB35 MYD88 DOCK8 CUEDC1 LYN SCLT1 QKI ARHGAP26 ELF4 TOP1 MAP3K5 TCIRG1 ZBTB7B TLN1 DENND5A TLE4 YTHDF3 TRIP12 NT5C2 NCF2 RNF40 ZNF267 STAU1 MTMR6 GNAI2 CALCOCO2 RNF19B LRRFIP1 SH3KBP1 AP5B1 ZFAND3 CLEC7A CMIP SUSD6 SLC22A15 TLR4 SBF2 TOR1AIP1 TGFB1 FNDC3B ETV6 ITPK1 TOX4 LASP1 PAK1 UBE2D3 TNFRSF1B RAB8A GAB2 CYRIB STX11 RAB8B TFE3 TBK1 RASSF5 FOXO3 PRMT2IP THEMIS2 FAM120A SH3BP2 MSN MEFV VDR GRB2 ACTN4 TNFAIP2 RCBTB2 MAP3K11 ITPRIP TMEM127 TPM3 OS9 RAB5C PELI2 TNRC18 FGL2 FMNL1 NFIL3

Column: pone.0138726.s006.xlsx-Immune_molecular_modules-EOMES_mod
Genes (96): GZMA F2R SH2D2A PDZD4 SYT11 SAMD3 C1orf21 ABCB1 BFSP1 GZMM DENND2D CCDC102A APOBEC3H KLRD1 PRR5 SYTL2 CD247 PRR5L SOX13 TOX ADGRG5 TBX21 DCLRE1A CHST12 FASLG IL12RB1 NPC1 NCR3 STK39 DLG3 XCL2 HOPX SLA2 ATP1A3 ARPC5L RAB29 SLC4A4 KLRG1 KLRB1 SSX2IP CCL5 PLAAT4 SLAMF7 RAB27B RASAL3 C12orf75 PTPN7 PPP2R2B ABHD17A TBC1D31 P3H4 HOXB4 STAT4 GZMH SH2D1A NCALD ENPP5 BAHD1 C19orf12 PTPN4 ACOT7 JAKMIP2 NKG7 MYBL1 FCRL6 TMEM181 CD7 PLEKHF1 PIP4K2A TMEM229B SBK1 GTF3C1 C1orf216 UAP1 SPN PHAX HENMT1 TRPV2 PYHIN1 KIFAP3 PRF1 ITPRIPL1 GFI1 LLGL2 TSEN54 ELOVL6 ADGRG1 RGS9 PAFAH2 CTSW TTC22 STYK1 MATK CHPF EOMES RHOF

Column: pone.0138726.s006.xlsx-Immune_molecular_modules-ETF1_mod
Genes (97): DUSP6 JAG1 TSC22D2 RAB20 CCL3L1 PIM3 TP53INP2 CSRNP1 EIF4H ARHGDIA LAPTM4A SUB1 PLAUR RHEB TMED5 IVNS1ABP SNIP1 COXFA4L3 BTBD19 GTF2F1 GZF1 PPP2CA RIPK2 PLK3 ARF4 FOSL1 EHD4 PLEK SYAP1 CDV3 SGK1 MAPRE1 DDIT3 NLRP3 TICAM1 SERP1 RBM7 ETF1 AZIN1 GABARAPL1 RBM8A CCRL2 DNAJC25 MAP1LC3B DCTN4 JMJD6 DNTTIP2 RRP12 TPM4 LATS2 CHMP4B RNF138 RAB1A PFKFB3 SRF MAGOH PTP4A2 RIOK3 SRA1 ZNF668 PNPLA8 MCOLN1 SERTAD1 C4orf33 CBX6 MAPKAPK2 CXCL16 SPATA2L SAMSN1 FCAR STK17B MNT VAMP3 CCNK METRNL NAPG ICAM1 WDR45B CWC25 TMEM170B ETS2 LAMB3 PTPRE SLC16A6 FEM1C ATP6V0C TAF13 ANXA5 PPIF RIN2 PLEKHB2 HIF1A MEF2D TOMM40L TRIB1 PLAA C17orf107

Column: pone.0138726.s006.xlsx-Immune_molecular_modules-ETS2_mod
Genes (100): SLC8A1 RIT1 PRKACA RHOA SLC11A1 SPPL2A ARF1 GNS TPM3 BST1 MNT TRIB1 TKT ITGB2 FAM110B FKBP1A MTF1 ASAH1 CCNY MAML3 SRA1 ZDHHC3 LRRFIP2 PLBD1 PLIN3 RNF135 CHMP2B DSE ACP3 ZSWIM6 CHP1 LACTB MAP1LC3B RRP12 ICAM1 FCAR RAB20 DNAJB12 SLC15A3 VAMP3 CHMP4B FKBP15 HSBP1 MCTP1 NCSTN RAB31 XRN2 TIMP2 METTL9 DRAM1 LAPTM4A TOM1 C19orf38 CD300LF MAP3K3 PFKFB3 MCOLN1 CDC42EP3 LTBR CSGALNACT2 LEPROT ATP6AP1 CD302 NUDT16 BNIP2 MICU1 COTL1 HK2 PTPRE MACROH2A1 GPCPD1 FGR RNF144B CATIP FGD4 SRF PLD1 OAT RTN4 RAB1A PGK1 PRCP CKAP4 CXCL16 IRAK3 TPD52L2 ANO10 ATP6V0C ETS2 ARF3 MANBA ARF4 ZBTB47 LILRB2 ALDOA PPT1 FAM151B TRIM8 SLC49A4 ARL8A

Column: pone.0138726.s006.xlsx-Immune_molecular_modules-FLI1_mod
Genes (99): TNFRSF10C NADK STXBP3 BKGD RAB11FIP1 STAM2 CARD8 NCF2 DOCK8 NPEPPS ST8SIA4 HSDL2 ST6GALNAC2 MTMR3 CYB5R4 RIPOR2 NUP50 FOXO4 UBXN2B PRKAR1A ARHGEF2 DENND3 TMEM154 WIPF1 SH2D3C TBC1D1 AFTPH TUT7 IRF2 PAK1 TRIM25 CEP63 ACTN1 MNDA NT5C2 MXD1 KIAA0040 MARK2 LRRK2 DENND5A TLR6 RALB BAZ1A EGLN1 EVI2B NBR1 REPS2 PIP4P2 ZBTB34 LAMP2 CXCR2 ARHGAP26 P2RY13 PAK2 SHOC2 NUMB NRDC NABP1 OSBPL11 USP15 GIT2 RNASEL PICALM SUDS3 NEK7 SLC25A44 LYN NRBF2 ARHGAP27 STAG2 WWP2 FBXL5 WIPF2 STAT3 STX3 SPAST ARHGAP25 CSF2RB RUNDC1 UBE2W ANTXR2 PPP1R18 ALPK1 RAB33B FLI1 PTBP3 VAV1 ANKRD13A PTEN SP1 IGSF6 MEFV ARHGAP30 RASSF3 RASSF2 ACAP2 MAP3K5 PCMTD1 EXOC1

Column: pone.0138726.s006.xlsx-Immune_molecular_modules-FOS_mod
Genes (93): NHERF4 RELL1 MID1IP1 ZMIZ1 CHMP1B OSM ANKRD13D GNB1 FOXO3 MCL1 BEST1 MAP1LC3B ZFP36 MEGF9 ZNF487 GAB2 EIF4A3 PELI2 DAZAP2 PRPF18 CDK19 QKI TMPPE H2AC18 G0S2 KDM7A MED13L RHOB DNAJC3 CYTH2 ZSWIM4 BECN1 PPM1F ARHGEF40 TAX1BP1 AKT1 CXCL8 PPFIA1 PPP1R15B STRN4 SLC12A4 FTH1 PPP1R15A SPOPL ZNF516 KIAA0232 HMGCR H3C4 HNRNPK HCAR3 RGS2 RBKS IRS2 RAPGEF2 RNASEK MAP3K3 LPGAT1 DDX3X CCNY RELT H2BC21 H2AC20 SLC31A2 PNRC1 UBC MIA2 NFKBIA TRIOBP RAB5C MYADM FBRS ZSWIM6 CBL FOS DNAJB9 IER3 AMPD2 FAM131A GLA CACUL1 DUSP1 RSPH3 PDPK1 AGO4 JARID2 TREM1 H2BC18 IER2 JUNB PPTC7 DPH3 BTG2 RAB43

Column: pone.0138726.s006.xlsx-Immune_molecular_modules-FOXJ2_mod
Genes (98): BECN1 IDS ASAP1 SLMAP ABR MSN ZNF687 RAPGEF2 PPFIA1 NUFIP2 TIRAP KIDINS220 SLAIN2 ROCK1 AGO4 GOLGA2 PHF2 FOXO3 UBE4B EP300 FOXJ2 TYK2 NCOA1 MAN2B2 UBE4A E2F3 FAM168A ZSWIM8 DNM2 MAML1 UGGT1 SH3KBP1 PIAS1 LPGAT1 SOS2 AGTPBP1 CBL LRRFIP1 RBMS1 MED13L ZNF384 CLIP1 BRD3 MYO9B NR3C1 RELL1 TMX4 APC WNK1 SP3 HIPK1 SYNJ1 FBXL20 TMEM65 C6orf89 PLEKHM3 TACC1 PIK3R5 MON1B PHF20L1 CPD TAOK3 GSK3B ZNF281 TNRC18 ZNF516 BLTP3B MAN2A2 SLK PLCB2 PLEKHM1 WDR26 AKT1 WDR47 SF3A1 HIPK3 GAPVD1 ARSG KATNIP NHSL2 CHUK AKAP10 NCBP3 DOCK11 SNX13 AGO2 ACTN4 KIAA0232 DNAJC3 ARID3B SEL1L RAB5B CHFR SAP130 STRN NCOA6 RNF40 GNAQ

Column: pone.0138726.s006.xlsx-Immune_molecular_modules-FOXO3_mod
Genes (100): MEGF9 RNF19B ZFAND3 SCLT1 SLC6A6 NDE1 ZNF516 RBM47 FRY CHMP3 PRMT2IP LCP1 TMEM127 SPAG9 TOX4 SEC14L1 MYO9B NEDD9 CPPED1 KDM6B RIT1 SSH2 CACUL1 ABHD5 KIAA0232 DAZAP2 NCOA1 USP32 GAB2 KATNIP ELL CHST11 TET2 SH3KBP1 CPQ CHST15 NOTCH1 REPS2 PREX1 LASP1 ZDHHC5 ZNF267 TMEM167B WWP2 FNIP1 LAMP2 RASSF5 LYN WDR26 DENND5A TAX1BP1 SPOPL CYRIB C5AR1 TREM1 CYB5R4 PHF20L1 KIF13A DOCK5 AGO4 CDK19 TFE3 MYO1F MAP3K2 LPGAT1 NUMB ARHGAP26 PLEKHM1 CPD PAK2 CD46 AKT1 NR6A1 UBR2 FBRS CTBS FOXO3 IFNAR2 GOLGA2 RAB7A RAB35 DENND3 SP3 TLE3 SUSD6 AMPD2 LRRFIP1 PELI2 RAB5C GMIP RAF1 WIPF2 RAB11FIP1 FMNL1 RAPGEF2 PICALM BLTP3B USP4 AKIRIN1 RCOR1

Column: pone.0138726.s006.xlsx-Immune_molecular_modules-FOXP3_mod
Genes (86): RNF207 CD28 CDC14A SARDH SLC22A17 TNFRSF25 TRIM46 CCR4 HAPLN3 AQP3 PLD6 ICOS MORC4 RCAN3 PPP1R3F TCEA3 CFAP36 FAAH2 TJP3 ANKRD55 PTPN13 ANK3 ADTRP FHL1 EPHX2 CD6 HPCAL4 CASP6 GOLGA7B TBC1D4 FBXL16 GPA33 AXIN2 FOXP3 THEM4 LINS1 SUSD4 FHIT VSIG1 WNT7A AP3M2 CD40LG CD5 RTKN2 CACNA1I ST8SIA1 KANK1 PLSCR3 HKDC1 FBLN7 GCNT4 CEP170B PI16 NEFL DPP4 HABP4 NOS3 GRPEL2 MDFIC TRAT1 BAG3 INPP4B ADAMTSL5 IL7R TCF7 TSHZ2 MFHAS1 TTC39C CTLA4 SEMA3G TSPAN18 DGKA MCOLN3 HLF ISM1 MAL ST6GALNAC1 IL2RA HSF4 FBXL8 SLC22A23 TESPA1 PLCL1 IL11RA LRIG1 ALS2CL

Column: pone.0138726.s006.xlsx-Immune_molecular_modules-FUBP1_mod
Genes (98): TSR1 UTP15 SMYD4 NEMP2 DNAJC24 C5orf24 BRD9 MYO19 SUPT7L ATR ANKRD36 ZNF354C MAN1A2 SHPRH CLOCK NEK1 KMT2A SETD6 LRRC58 FUBP1 POLR3E ZC3H14 ZRANB2 ASCC3 NAA35 U2SURP DDX51 OTUD3 ANKRD13C LANCL1 USP47 CCAR1 CEP290 ANAPC1 PEX26 DCAF16 DYNC2I1 LRIG2 TMEM161B CHIC1 CSPP1 TMTC3 ZKSCAN8 MTR NAA30 FKTN ANKRD26 MIER3 HNRNPH1 TADA1 RBAK ATG14 BDP1 PRP4K ICE1 NCBP1 PPP2R1B HEATR1 DLG1 WRN EXOG TNRC6A ZNF451 ANKRD36C PAXBP1 SRSF11 RALGAPA1 DIS3L2 TSTD2 RNASEH1 DIS3 TTC14 KLHL20 PAQR3 DNAJC27 SELENOI CCDC14 NOM1 ZNF236 ENTPD5 VPS13A N4BP2 KRR1 UFL1 SKIC3 CHD6 TPP2 QRICH1 MPHOSPH9 EXOSC2 GPATCH2 DOCK10 NR2C1 NCAPD3 PABIR2 ALMS1 SEPSECS DDX55

Column: pone.0138726.s006.xlsx-Immune_molecular_modules-FUS_mod
Genes (90): RBM34 CEP85L PHC3 TAF2 DCAF16 CTDSPL2 GON4L DMTF1 FUS SRSF11 EPM2AIP1 PRPF3 VMAC DDX39B TMED4 IKZF5 PRP4K MRNIP LENG8 RABGGTB ZSCAN25 RAB11FIP2 MMS22L XPNPEP3 CLK1 OTUD3 WHAMM SRSF10 ZKSCAN8 ZNF83 FYRD1 RBSN G2E3 CAPN7 WDR55 FBXO3 REXO1 TYW5 ZNF8 REV1 UTP15 SREK1 FOXJ3 HNRNPH1 ZNF121 SFSWAP ANKLE2 SRRM1 SF1 ZNF800 MYSM1 ZBTB20 PNISR PSTK EPC1 QRICH1 RSRC2 PRPF38B KRR1 CCDC59 NRIP2 TTC14 ENTPD4 ZNF655 DIS3 TUG1 ASXL1 ARGLU1 NEMF PEX1 RNASEH1 TSSK4 USP16 DDX47 PNN SIVA1 ERO1B DHX36 LMBR1L RNPC3 ANGEL2 DHX15 NKTR ALG11 SPICE1 ZNF26 BCLAF1 BTAF1 MTX3 ALG10B

Column: pone.0138726.s006.xlsx-Immune_molecular_modules-GATA3_mod
Genes (99): PGRMC2 HAUS3 RASGRP1 GATA3 DLG3 TCAF2 SV2A JMY LTBP3 LIME1 WWP1 CHD3 MGAT4A SPEF2 TTC39B KIF22 PCBP4 ULK3 BICDL1 EVL RASA3 PRKCQ BUB3 NMT2 AK1 ITK PNMA1 LAT CLSTN1 BCL9L ZNF365 CLDND1 CCDC184 BMPR1A ZSWIM5 GPRIN3 PIK3R1 SLC39A13 BCL11B FBXO32 CCDC85C CD96 ARL4C DRC2 ATG16L1 SIGIRR MLLT3 GALNT12 PLEKHA5 MTFP1 POGLUT3 PRKCH ODF2L RIC8B ABI2 TBC1D10A CCSER2 CALM1 LPIN1 CDC25B BTBD6 NAP1L3 MAP3K12 NEO1 AAK1 GRAMD2B TC2N LCK CRBN S1PR1 BCR KIF21A KIF3A RORA TRAF1 CNPY4 TSHZ1 CDC50B SPOCK2 WDR54 TNFAIP3 WNT10B SUPT3H PLCD1 DOCK9 NPTXR ATP8B2 EVA1C CCDC136 ZNF831 TNIK TNRC6C ENO2 CA5B NAP1L2 MLLT6 SLC2A4RG KLF12 HELB

Column: pone.0138726.s006.xlsx-Immune_molecular_modules-HAT1_mod
Genes (100): HNRNPF TRIP4 PSMB3 PGK1 AP3S1 TMEM33 PPP6C MED8 ACTR1A GBE1 XRN2 SPTLC1 RTN4 TMEM165 ATP6V1D TM9SF2 COMMD8 MSRA RAB1B CAPZB ARPC5 TMBIM6 RHOA VNN1 YIPF1 TMEM59 ATP6V1C1 PCTP ERLIN1 CLIC1 GOLPH3 SUMO1 IL10RB RRAGA CDC42 CLTC CTDP1 PDCD10 TIMP2 YWHAB RAB10 RAC1 TWF2 HAT1 LPCAT3 DNAJC5 HCK AIF1 SERPINB1 ACTR10 ANO10 TBXAS1 PTTG1IP FAR1 CAPZA2 ALDOA CFL1 SERPINA1 CCDC47 CKAP4 VBP1 PLIN3 TMBIM4 COPB2 GHITM XRCC4 MPP1 PGM2 IFNGR1 PCMT1 CAPZA1 HIGD1A FKBP1A PRKAG1 ATP6V1E1 NKAP SRP54 MAP2K3 MYL12B HYAL2 SEMA4A TSG101 ARPC3 ARL3 TMBIM1 PPP1CB ATP6V0E1 TLR2 DRAM1 CTSC RHOG NDUFB3 ORMDL2 ACTB GLIPR2 C1GALT1C1 ATP6V0D1 ACAA1 ZMPSTE24 ARPC4

Column: pone.0138726.s006.xlsx-Immune_molecular_modules-HBP1_mod
Genes (99): PPM1B BOD1L1 ZNF267 ARID4A FBXO38 SHOC2 IRAG2 ZDHHC17 UIMC1 WIPF2 WWC3 RPS6KA5 CELF2 CXCR2 ERBIN CASC3 SPAG9 PCMTD1 ZRANB1 WDR20 DHX40 MKLN1 WIPF1 TLK2 TOPORS KDM5B NIPBL ZNF148 CARD8 ARID4B RSBN1L ZNF350 RRM2B WAC THRAP3 ZNF24 UPF2 TMCC1 CD46 ABI1 TGFBR2 RIPOR2 BRAP NUP153 NUP98 PAN3 ZNF776 MSL1 RLF NEDD9 CCNG2 ELOVL5 SLC44A2 MXD1 RAF1 RAB5A YTHDC1 TAF7 N4BP1 RB1CC1 PKN2 PHF12 ELF2 SRPK2 ZNF586 TCP11L2 ANKRD13A SERINC1 SP3 TMCC3 VCPIP1 CREB1 CEP63 EXOC8 HBP1 CREBBP MIER1 ZC3H11A TUT7 SNRK PPP1R12A MAP2K4 TRAPPC8 WDR26 TMEM154 RAB33B OSBPL2 AHCTF1 PHF20L1 STAG2 SLU7 OGA SAMD8 CREBRF IFRD1 RAD21 CUL4B CTBS UBR2

Column: pone.0138726.s006.xlsx-Immune_molecular_modules-HDAC2_mod
Genes (98): CCT5 PPP2CB STT3A YWHAG NUP62 NSDHL TMX1 SUFU PLA2G4A KCTD12 TIMMDC1 UBTD2 WDR41 NREP SLC35A1 ANXA2 RTN1 TMEM218 DUSP7 DNAJC7 HDAC2 SNX17 PUDP STIP1 MTCH2 ATP5PB ABHD6 TXLNA DYNC1I2 PAQR4 DPYSL2 HADHA PDHB FZD2 YWHAE DERA ATL3 EFNB1 NDUFB5 VTI1B SLC29A3 PTPN18 ECHDC1 SNAPIN PSMD10 CAPRIN1 KDELR2 HSD17B4 AIMP2 TFCP2 CANX CCR2 SLC1A5 SUMF1 F13A1 ELAVL1 KDELR1 WASHC5 DUSP3 ARMC10 SPCS2 CHTF8 SLC46A2 UQCRC2 TMEM69 NDUFV3 AAMP HDGF PSMD1 CCT6A PLPBP DCAF7 SPTSSA APIP SLC30A5 PSMD2 C5orf15 UGDH EFTUD2 HCCS SNX4 SLC39A9 SND1 EMC8 HK1 MYCL SLC44A1 UBE2V2 CALHM2 RCAN1 RBBP4 GLCE PIGS ETFA AK2 ABHD8 GLUD1 UTP11

Column: pone.0138726.s006.xlsx-Immune_molecular_modules-HDAC4_mod
Genes (100): TLN1 ANPEP LPCAT3 CAB39 WDR1 FAR1 FURIN GALNS PTPRJ SPRY3 TLR2 ITGB2 SELPLG IFNAR2 E2F3 XRN2 G6PD RBPJ NLRP12 CSF2RA SLC36A1 USB1 PCYT1A SERINC3 CRISPLD2 RXRA FLII CLIP1 IL17RA ACAA1 PSTPIP1 LAMP1 GNAQ ABR CAMKK2 PTTG1IP ITGAM DNAJC5 NLRX1 PXN ZDHHC3 ABHD2 SEMA4A PYGL CPD ZYX DOK3 ARHGAP1 MAPK1 SIRPA TBXAS1 RAB27A RTN4 SLC9D1 LILRA6 EHD1 NATD1 RALGAPA2 MSN KIF1B RIN3 TMEM33 AGTPBP1 SIGLEC9 PNPLA1 SLC16A5 COPG1 PGM1 RBMS1 SLCO3A1 GLIPR2 BST1 PLCB2 SIRPD CAP1 SLC11A1 LCP1 KLHL2 SH3KBP1 DNM2 WIPI1 SEL1L HDAC4 BCL6 PGM2 HRH2 ATXN1 NBEAL2 ADAM10 CAMTA2 SLC9A1 CAPZB MPP1 TLR8 IMPDH1 ITGAX ANO10 GBA1 MKNK1 MYH9

Column: pone.0138726.s006.xlsx-Immune_molecular_modules-HIF1A_mod
Genes (100): FGD4 CALCOCO2 UBE2D3 ADPGK STX11 FCAR ETF1 GDAP2 NBPF10 GNB4 KAT5 LACTB MNT CWC25 CCNK SAMD8 LONRF1 MCL1 CLEC7A MAP1LC3B C9orf72 IVNS1ABP C4orf33 HIF1A CSNK1A1 PFKFB3 TPM3 RAB1A VAMP3 ASAH1 CBX6 AP3B1 ELL2 THEMIS2 QKI UNC93B1 CCR1 GORASP1 TSC22D2 SLC15A3 ZSWIM6 PLAUR MTMR6 CHMP2B CHD1 KDM1B CPEB3 CCDC9 NFKB2 RELT PRKAG2 SH3BP2 FEM1C BCL10 NR1H2 GNAI3 PURB C17orf107 PTPRE RELB NFIL3 GNA13 CSRNP1 ICAM1 PNPLA8 AZIN1 NOTCH2 GADD45B MYD88 CHSY1 ACOT9 CTSS ATP2B1 LAPTM5 CYTIP CXCL16 GLUL MTF1 ITPRID2 RIT1 RNASEK PRMT2IP STK17B KDM7A PIM3 SAT1 JDP2 BNIP2 CMIP ERP44 ETS2 RILPL2 PLEK CPEB2 USP8 ETV6 B3GNT5 YTHDF3 TRIB1 RLIM

Column: pone.0138726.s006.xlsx-Immune_molecular_modules-IKZF1_mod
Genes (99): CDKN2AIP VPS13D BTBD9 SOS1 UBTF ADD3 LRIG1 SLAIN1 PGM2L1 ZNF507 NPAT TMEM106B IKZF1 TRIM62 SMC3 DOCK9 SYNGAP1 ITPKB NEDD1 ANKRD12 NIPAL3 KIAA0586 DUSP16 KLF12 CDC14A BCL2 KBTBD4 RASA2 ZNF770 RPS6KB1 RAB15 RNF216 ZNF862 BMPR1A MPHOSPH8 TNRC6C CNNM3 CCDC85C DYRK2 SATB1 RPRD2 KIF2A TRIP11 LRATD2 FAM107B PUM1 NFRKB RBM12 BCL9 CDC42SE2 CEP85L CCSER2 CHD3 GCC2 SMARCA2 PSIP1 MSI2 RBL2 VIRMA CASP8AP2 ZNF407 SLC4A5 KCNA3 ZBTB38 AMMECR1 DIDO1 GALNT12 MLLT6 UTP23 MID2 ETS1 RAB39B GPR174 INPP4B SIKE1 ATP8B2 SYNRG SLC38A1 ABLIM1 ZC3H6 PATJ JADE2 CYLD RASGRP1 REST HELB USP53 SACS MBNL1 CEP97 PCMTD2 ACADSB RSBN1 LINS1 RBM27 CTC1 TMEM63A TCAF2 CYFIP2

Column: pone.0138726.s006.xlsx-Immune_molecular_modules-IRF7_mod
Genes (98): ZNF684 TREX1 FFAR2 MX2 CHMP5 RSPH9 HERC6 ISG15 PLSCR1 RSAD2 GBP4 TOR1B IFIT3 UBE2L6 ZNFX1 CD274 ZBP1 TRIM5 GTPBP2 DDX60L OASL STAT2 SAMD9 DISC1 IL1RN NT5C3A TDRD7 USP18 SHISA5 SPATS2L IFITM3 EXOC3L1 DRAP1 AGRN TMEM123 HERC5 TRIM38 IFIT5 MOV10 GBP1 CACNA1A KPTN TRIM6 OAS3 SP110 DOCK4 NUB1 IRF7 NMI IFI44 CMPK2 IFI35 IFI6 IFIH1 PNPT1 APOL1 UNC93B1 TNFSF13B TRAFD1 MAD2L1BP ABTB2 PARP12 NAPA MX1 ETV7 PHF11 OAS1 BATF2 OAS2 ACOT9 IFI16 TAP2 USP25 TNFSF10 TRIM22 RAB8A PARP9 TNFAIP6 IFITM1 LYSMD2 XAF1 RBCK1 NTNG2 SAMD9L RIGI ISG20 ZCCHC2 SERPING1 PML IFIT2 DHX58 GALM TASL TRIM26 IFIT1 DAPP1 SHFL EIF2AK2

Column: pone.0138726.s006.xlsx-Immune_molecular_modules-IRF8_mod
Genes (99): KHDRBS2 APPL1 TBC1D9 HLA-DOA SNX29 TRIO RFX5 MS4A1 HLA-DPB1 SNX22 GUCD1 EBF1 FARP2 TSPAN33 HLA-DMB CCDC50 MTSS1 DEXI SNX8 PTPRO DMXL1 GNA12 GGA2 COBLL1 FADS3 DRAM2 SWAP70 OSBPL10 CIITA MTCL2 DNMBP PRKCE TCF4 USP6NL IRF8 CACFD1 HDAC9 NIPAL2 TSPAN3 C11orf24 CLIC4 CD40 CCDC106 PLPP5 HLA-DMA ARHGAP17 FCRL2 GANC DERL3 ADAM28 KMO JADE3 PAWR FGD2 HYCC1 FCER2 BLNK ATP10D NEK8 NIPAL4 NIBAN3 DENND5B EPB41L2 BLK FCRL1 CD22 PAOX BANK1 ZNF318 CLCN6 ITPR1 MYO1E OPN3 SESTD1 MOB3B ABCB4 LAMC1 CD74 BCL11A BEND4 SIPA1L3 AMFR VAV2 PRICKLE1 METTL25B WDR11 RHBDD1 TRAK1 PTK2 STAP1 RALGPS2 DNAJC10 CD19 CYB561A3 KLHL14 ZNF532 AFF3 FOXP4 MEF2C

Column: pone.0138726.s006.xlsx-Immune_molecular_modules-JUNB_mod
Genes (99): CASS4 AKIRIN1 GLT1D1 CEBPB H2AC18 ZNF143 SRPK2 DENND5A JUNB SP3 ANKRD13A CTBS WIPF2 ERF MBD6 USP4 NUAK2 TMEM71 CPQ MAP4K4 CSNK1G2 ZDHHC18 PBX2 ADGRE3 WDR26 VMP1 DYNC1LI1 H2BC21 LAMP2 SUPT20H IDS CD46 FOXO4 UIMC1 KIAA0232 TCP11L2 CYB5R4 FAM174A TMCC1 PPP4R1 ELL SOCS3 TMEM154 KDM6B NDE1 BEST1 PHF20L1 RALBP1 CASC3 RGL2 GIT2 DHX34 ST6GALNAC2 SLC6A6 PANX2 CPPED1 PNRC1 NEDD9 USP32 LRP10 WAC SPAG9 SEC14L1 PSME3 CFAP92 MAP2K4 OSBPL2 CHMP3 AGO4 MEGF9 AHCTF1 RAF1 DUSP1 CDK19 XKR8 EPS15L1 SLC45A4 LRRC4 ZNF487 SOD2 H2AC20 HSDL2 TAX1BP1 RPS6KA5 ZNF586 TREM1 ABHD5 RPGR GAB2 C3orf62 REPS2 AOC2 ERGIC1 FBRS PAIP2 CFLAR IER2 MSL1 RASSF3

Column: pone.0138726.s006.xlsx-Immune_molecular_modules-KLF1_mod
Genes (99): AHSP GP9 IFIT1B PF4 PBX1 UBA52 BEND2 LYL1 XK POLL MFSD2B PDZK1IP1 TRIM58 CAVIN2 SMIM5 SH3BGRL2 DPM2 MAP3K7CL AKAP19 HBA2 DCAF12 PLEK2 SLC6A8 SPOCD1 GFI1B RUNDC3A UBXN6 TESC CMTM5 DMTN NRGN GNG11 HBQ1 HEMGN SLC4A1 FKBP8 C9orf78 STRADB SELENBP1 UBB SLC25A39 GUK1 ASCC2 GSPT1 HBM GFUS MIMS2 ANK1 PLVAP LTBP1 H3C10 GATA1 FBXO7 GLRX5 AQP10 ACRBP TMCC2 FAXDC2 BAG1 CA1 EIF2AK1 GMPR SPARC OSBP2 TMOD1 PTCRA CTDSPL TSPAN5 NT5M VWCE CTTN PSMF1 KRT1 SMIM24 TAL1 ITGB5 SMOX BCL2L1 EPB42 CDC34 HAGH MYLK ENKUR GYPC PEAR1 TMEM40 ABLIM3 OR2W3 MYL4 SHARPIN KLF1 TSPAN9 SNCA NPRL3 TPGS2 PRKAR2B TNS1 UBL4A ALAS2

Column: pone.0138726.s006.xlsx-Immune_molecular_modules-MAF_mod
Genes (98): GOLGA7B ITK HLF FOXP3 BAG3 ETS1 CD5 FBXL8 GALNT12 MAF GIPC1 ESYT2 MFHAS1 ZNF365 SLC2A4RG MDFIC TMEM116 ATP8B2 CD6 WWP1 BCL11B ACE GPRIN3 LRIG1 SKAP1 ITM2A AQP3 TRIM46 CCDC85C ARHGEF3 CHD3 LAT TNFRSF4 AGFG2 CCR4 FBLN7 IGFBP3 GRPEL2 GPA33 CCND2 LRFN3 GPD1L TNFRSF25 CTLA4 SIGIRR LTBP4 TSPAN18 CD2 THEM4 AP3M2 TC2N AK1 DRC2 BICDL1 RIC8B PRKCQ SPTAN1 ICOS IL7R CEP170B SARDH TRAF1 PCBP4 GALT TRAT1 TIGIT ANKH CD28 NAP1L3 WDR76 RASA3 TTC39C OPTN CDC25B GATA3 POGLUT3 PTPN13 ST8SIA1 ANK3 PBX4 REXO2 IL32 CDC14A NAP1L2 AMMECR1 TRIM35 NMT2 INPP4B PHF19 HAPLN3 TDRKH RASGRP1 RORA LIMA1 CRBN LCK FAAH2 PLCD1

Column: pone.0138726.s006.xlsx-Immune_molecular_modules-MEF2A_mod
Genes (99): EXOC6 JAK2 TUBGCP3 FAM151B DACH1 RNF146 FKBP15 GALNT7 MAML3 RAD23B ELL2 MYO10 DPYD CERT1 LARP4B SLC35A5 CLEC4D ANKS1A CEP170 BMP2K ZNF106 GNS HK2 MEF2A RNF41 ZSWIM6 ATP6V1C1 MTF1 NEK6 ALCAM MOB1A MTPN KIF1B MCTP1 BCL2L11 ATP11A CPNE3 LRRFIP2 WASHC4 NAIP DSE HIF1A NOTCH2 PXK USP8 SLC8A1 PIP5K1A PRKCB GORASP1 TLR5 AMPD3 IRAK3 TMEM165 PGGT1B KDM1B WDFY2 MAP3K1 FGD4 F5 NBPF10 AP3B1 SNX3 HK3 CR1 AGFG1 FOXN2 PHKA2 RHOT1 MTM1 ST6GALNAC3 DNAJC13 FAR1 KLHL5 FIG4 EPS15 ASPH ETS2 ADAM17 PDCD6IP UBE2J1 GABRR2 PIK3AP1 LRRK1 CDC42EP3 TMEM131 GNB4 ACSL4 BAIAP2L1 RB1 WSB1 SPPL2A SLC49A4 SYK CDC40 BNIP2 DDIAS CSGALNACT2 CPEB3 STX12

Column: pone.0138726.s006.xlsx-Immune_molecular_modules-MLL_mod
Genes (100): PLXNA3 ANKRD52 RBAK SLC4A7 TMTC3 ANKRD36C MRTFB SKIC3 MTR MDN1 DCAF1 ITPR3 ZNF451 ALKBH8 MPRIP LANCL1 VPS13A ANKRD26 TTC3 MGA EP400 EHBP1 CEP290 TASOR2 NAA30 SHPRH HUWE1 POLR1A ZBTB40 PCSK7 ANAPC1 SMYD4 MYO9A FKTN SMARCAD1 ZNF37A CCAR1 IPO9 NEK1 NPAT PRR12 CCDC14 GCN1 RAD18 MTOR CBFA2T2 NSD2 EXOSC2 WRN SLC38A1 TNRC6A ALMS1 SARM1 NIPA1 SLC41A1 ZNF236 DIS3L2 RTTN ZNF510 DENND11 TUBGCP6 ELK4 PKD1 USP37 XPO4 CASD1 ASCC3 UTP20 BAZ1B KLHL20 VWA8 NOM1 FHIP2B ATR KMT2A NUP205 LRRC14 HEATR1 OTUD3 CHIC1 PRRC2B ZNF275 CLOCK RALGAPA1 POLR3D ZNF354C LRBA NUP210 BDP1 RFX7 GPR174 CHD6 INTS2 DCAF17 ICE1 EXOG TRRAP SACS DLG1 PRP4K

Column: pone.0138726.s006.xlsx-Immune_molecular_modules-MORF4L2_mod
Genes (97): KAT7 SDE2 GGNBP2 DDIT3 TSC22D2 CDK16 SMARCA5 BLOC1S6 RNF138 ECD SRSF5 SYAP1 USP42 SUCO HSPA13 DDX21 JOSD1 ZNF460 ZC3H15 SLC25A32 HSPA5 DNTTIP2 PPP1R15A ETF1 CCNL1 DIABLO ZNF473 SUB1 ZNF628 ZBTB21 STRAP RLIM SLC19A2 FEM1C HMGCS1 ARL5B CCNH TAF13 WBP11 RSRC2 ZNF324 C1orf52 CHD1 SKIL JMJD6 C17orf107 POFUT2 SMURF1 ING3 EMD MED6 ATXN1L MORF4L2 RBM4 NR1H2 NECAP1 ODR4 FBXL12 GZF1 IPO4 SNIP1 TP53INP2 YPEL5 NR4A3 DNAJB11 AP1G1 HNRNPL SPATA2 NR4A2 INSIG1 EIF1 AKAP8 U2AF1 RBBP6 ETV3 HSPA9 PER1 PMAIP1 PNPLA8 EIF5 SLC25A3 MAPK1IP1L BCLAF1 ZNF394 RBM14-RBM4 BAP1 PLK3 RBM39 MEF2D FBXW7 PTS RBM7 PIGA CSRNP1 MASTL ADNP2 ZBTB11

Column: pone.0138726.s006.xlsx-Immune_molecular_modules-MTA1_mod
Genes (97): TAF1C SUPT7L ANAPC5 NOM1 HDAC6 DLG1 DDX19A SETD1A ABCD4 NELFCD GUF1 NFATC2IP LRIG2 VPS52 CCDC14 DHX37 DIS3L2 CSPP1 UFL1 ERCC3 TRMT44 DNAJC11 MTA1 PIGO RBM17 PAXBP1 DDX51 PTCD3 TTC31 ATG14 NOLC1 HAUS7 MBTPS1 POLR3D KIFC2 PDXDC1 CPSF4 LTV1 LZTR1 SLC35B4 CCAR1 EXOSC10 UBE2G2 NUCLEOLIN RBM19 ANAPC2 BRD9 AARS2 RUSF1 ITFG2 PARP6 SMPD4 PITRM1 RPUSD4 SSBP1 MED24 QRICH1 ZNF76 STK25 IFT27 ZNF783 CDK5RAP1 HNRNPH1 GTF3C3 FUBP3 IPO9 TSR1 TENT4A R3HDM1 ARFIP2 ZC3H7B PRDM15 LAS1L NR2C1 NOL6 PIDD1 EXOSC2 ANKRD13C PIGL PTGES2 ENTPD5 RBMX ILF3 ZC3H14 TCERG1 CIZ1 ZMYM3 ZDHHC8 TNPO2 WDR90 SKIC3 TMEM18 ATN1 INPP5E TMEM138 DIS3L EIF2B5

Column: pone.0138726.s006.xlsx-Immune_molecular_modules-NAB1_mod
Genes (99): ACTR3 GMPR2 FAS STAG2 BEST1 RALB IGSF6 CD46 SEC14L1 CANT1 VMP1 CACUL1 ZNF267 PTPRC FNIP1 ZNF674 CXCR2 NUMB WIPF2 ACAP2 DOCK5 NCF2 REPS2 SOD2 ST8SIA4 RAB11FIP1 ARHGAP27 TMEM71 FBXL5 LRRK2 CTBS OSGIN2 RYBP CYRIB IL13RA1 PAK2 SPAST CPQ CRK CPPED1 HSD17B11 USP32 RAF1 PHF20L1 SPAG9 ZDHHC18 ARHGAP26 SCLT1 UBE2W CHMP3 USP15 RRAGD STAT3 KIAA0232 NCOA4 LAMP2 GLT1D1 STK38L TFE3 RNF149 PTEN COP1 NBR1 AKIRIN1 SLC6A6 HNRNPH2 PELI2 RASSF3 SDCBP NAB1 OAZ2 RP2 MAP2K4 TMEM154 PRKAR1A TMEM43 TXNRD1 ZFAND3 USP4 PICALM NEK7 DENND5A CYB5R4 PPP4R1 SNX10 RNF19B SUSD6 CSF2RB STXBP3 PIP4P2 PAK1 MSL1 F11R STX3 LYN PACSIN2 FMNL1 TOX4 PBX2

Column: pone.0138726.s006.xlsx-Immune_molecular_modules-NCOA3_mod
Genes (96): DCLRE1C CD22 SCN3A ZNF860 CHD7 MS4A1 WDFY4 CSNK1G3 KCNH8 GANC NIBAN3 TMED8 CXCR5 DMXL1 NCOA3 QSOX2 RALGPS2 L1CAM PTPRK PRKCE FCHSD2 PLEKHA2 DENND5B PIP4P1 GGA2 BEND4 CDCA7L PIKFYVE SMC6 ZDHHC23 CIITA LAMC1 CD40 FARP2 ICOSLG PIK3C2B GNG7 PAX5 MOB3B EIF2AK3 LARGE1 ADD2 PAWR DTX4 ACBD3 ADAM19 BCL7A BANK1 LAMA5 SLC9A7 RABEP1 COL19A1 DOP1B TRAK1 ABCB4 UGT8 ADAM28 IQCN CCDC50 SWAP70 USP6NL PLEKHG1 TMEM131L GUCD1 BCL11A UVRAG SLC2A5 ENAH KHDRBS2 BLNK BIRC3 RAB30 KLHL14 CELSR1 FCRL2 PALM2AKAP2 MEF2C ITPR1 HDAC9 PRDM2 TNFRSF13C EBF1 AFF3 MATN1 HLA-DOA PRDM4 TCF4 SNX29 COBLL1 SIPA1L3 LIX1 SECISBP2L AHNAK2 STRBP FCRL1 RASGRP3
